Paper: PMC4418210
Gene lists read by software from the paper's tables and supplementary files (Rummagene). Names were converted to human gene symbols, whatever the organism studied; row order is not kept.

Column: v1.xml-Table_1-Gene_loci
Genes (8): COL2A1 DUSP6 EPB41 IGF1 MATN1 MYO1H PLXNA2 SSX2IP
